Source: Rummagene, which extracts columns of genes from supplementary tables. Genes are given as human symbols even where the study used another organism, and not in the table's order.

Genes (146): TNF, CASP8, DRD1, ADRB2, SLC6A2, EIF6, FOS, PRKCD, TDRD7, TOP2A, PPP3CA, MPO, IGF2, PRKACA, HSP90AA1, CYP1A2, F2, NR1I2, BBC3, NOS3, TEP1, CTRB1, GABRA1, ALOX12, PLAU, GSK3B, ESR1, PON1, SLC2A4, VCAM1, MAP2, CCNB1, MAPK14, CCND1, GSTM2, PRKCA, RELA, PPARG, MAOB, FOSL1, KDR, PKIA, HMOX1, FOSL2, IL6, MMP1, GABRA2, SCN5A, CALM1, ALOX5, EGLN1, PTPN1, MAPK8, NOS2, NOX5, PYGM, ESR2, DPP4, MMP9, FN1, ICAM1, CHRNA7, MCL1, AR, GSTM1, CYP19A1, ADH1C, CASP9, HTR2A, INSR, CCL2, ADRB1, GSTP1, NR3C2, KCNH2, MAOA, NCOA2, CACNA2D1, HIF1A, NFATC1, SELE, JUN, FABP5, CYP3A4, AKR1B1, CXCL8, AKR1C3, IKBKB, CHRM4, XDH, TGFB1, KCNMA1, SLC6A4, CHRM3, VEGFA, CA2, CHRM1, SLC6A3, OPRM1, STAT1, CYP2C9, CDK7, GABRA5, BAX, PSMD3, PDE3A, PPARD, PTGER3, TP53, ACHE, CHRNA2, FASN, NR1I3, F7, PIK3CG, CDK2, NCOA1, AKT1, CDK1, CYP1A1, F10, ADRA2A, BCL2, CYP1B1, HAS2, PTGS1, ADRA1B, CAT, FASLG, AHSA1, CASP3, RXRA, SLPI, AHR, LTA4H, CDKN1A, DIO1, PGR, PDE10A, PRSS1, APOD, GABRA3, ADRA1A, PTGS2, CHRM2, CHEK1
Column: 12906_2020_3068_MOESM1_ESM.docx-1-Gene_names
Caption: among them, two compounds found in both HQ and BS were chosen from the 2**1**  Additional file 1: Table S1. Compounds of Scutellaria baicalensis (Huangqi) and Paeonia lactiflora (Baishao). Table S2. Targets of HQ-BS pair active compounds. Table S3. The top 20 KEGG pathways of 54 putative targets generated by DAVID

Paper: PMC7523401
